Paper: PMC10321284
Gene lists read by software from the paper's tables and supplementary files (Rummagene). Names were converted to human gene symbols, whatever the organism studied; row order is not kept.

Column: ijbsv19p3200s1.pdf-2--_2
Caption: Supplementary information and figures  Click here for additional data file
Genes (14): ACKR2 ARHGEF15 C3 C4A C5 CLIC1 DIO2 DIO3 F10 F11 F3 F7 NDUFA2 UBA7

Column: ijbsv19p3200s1.pdf-4-B4
Caption: Supplementary information and figures  Click here for additional data file
Genes (18): ACKR2 ARHGEF15 ATP5PF C2 C3 C4A C5 C6 CD80 DIO3 F2 F3 F5 F7 F8 MAB21L3 NDUFA2 UBA7
